Paper: PMC12499392
Gene lists read by software from the paper's tables and supplementary files (Rummagene). Names were converted to human gene symbols, whatever the organism studied; row order is not kept.

Column: ADVS-12-e05592.nxml-Table_2-Protein
Genes (11): RPS15A FASN VCP HBB ACTB PLEC RPLP2 IQGAP1 CLTC SNRPB RPL13
